Paper: PMC11411333
Source: Rummagene, which extracts columns of genes from supplementary tables. Genes are given as human symbols even where the study used another organism, and not in the table's order.

Column: mmc2.xlsx-Table_S1-5-Unnamed_1
Genes (95): PEA15, SLC4A11, CAV1, SULF1, TAGLN, ITM2A, GADD45B, PLP1, TPD52L1, SEMA6A, VSNL1, GRIN2D, GUCY2C, LRP8, ST6GAL2, RIPOR1, SERPINB9, FGD5, SLC39A8, VLDLR, IL17RD, RGS10, FILIP1, DPPA2, B3GNT7, TCL1B, INSIG1, EMP3, SYT6, CALB1, TUBB3, CXCL6, CDKN1A, CFAP95, ID1, PROCR, GRPR, NPTX2, PCSK9, CXCL5, NID2, ANKRD13B, MCAM, SCGB3A2, STEAP3, SLC17A9, ARHGEF6, CHST7, ETS1, NALF1, CCDC169, IDO1, ECEL1, MPP1, NMU, TXNIP, TMEM59L, SEMG1, RND3, TMEM170B, ACSS2, ALDH1A3, BAMBI, FOSL1, COL1A1, CAPG, HHLA1, DLL3, SERINC5, MID1, S100A10, RAB17, SLC16A3, ENPP1, SLC38A4, GDF3, PRPS2, KDELR3, PDLIM1, CGREF1, SHROOM2, TMEM200B, RRAS, NTS, ADCY2, MSMO1, NETO1, ENPP5, ZNF483, GALNT3, ANXA1, LCK, GABRP, COL5A2, FGFBP3

Column: mmc2.xlsx-Table_S1-5-Unnamed_2
Genes (100): EIF1, DYNLT1, TUBB6, MYL9, GPC3, MRPL51, SNX3, H3-3B, RPL30, RPS18, TUBA1B, UBA1, RPL22, COPZ1, RPS4X, QPRT, RPS15A, H1-10, VCP, AP2B1, CAPZB, ANP32B, EID1, ARGLU1, CIRBP, ATP5F1C, YWHAE, RPL12, GNAS, EIF3F, FKBP10, TLE5, MAZ, RHOA, CNN3, ID2, PPP1CA, RAB13, TCEAL9, RPS11, MYL6, BEX4, TRAPPC1, ATP5MK, SEC61G, UFC1, CHMP2A, KRT18, DYNLL1, CDC42, BASP1, MARCKSL1, PNISR, CFDP1, IFITM3, EIF4E2, DCTN2, COL4A5, SRSF11, CALM3, BRK1, DDIT4, ESD, PPP2R1A, NT5DC2, KRT8, MYL12B, COX6C, RBM39, SRP9, GNB1, EIF3K, RBM5, MYL12A, VAT1, MACROH2A2, ILK, CHMP4B, EIF3L, NACA, ETFA, TRIR, HSPB1, MORF4L2, ECH1, PNRC2, CRABP2, GABARAP, SMARCB1, EDF1, SEC13, SEMA5A, WSB1, AKT1, HMGB2, PDLIM1, RPL10, RAC1, COPE, ACIN1

Column: mmc2.xlsx-Table_S1-5-Unnamed_3
Genes (98): COL3A1, CRISPLD2, ACTA2, MSRB3, ITGB6, SLIT3, MATN3, S100A3, COL12A1, LMCD1, MYL7, TGFB2, TFPI, IGFBP7, HSPB7, ADAMTS6, HNMT, TMEM204, GADD45B, HTRA1, FBN1, GDF6, TIMP3, SERPINE1, TGFBI, LIPG, LEFTY2, FOSL2, WNT9B, MYRF, OLFML2A, INKA1, MMP9, MYOZ1, CDH11, JUN, JPH2, ERP27, CDKN2B, CD248, MFAP4, PGM5, ETS1, TGFB1I1, IER3, WNT5A, DLX1, DAAM2, AMIGO2, PDE3A, LAYN, LEF1, HAS2, PCDH7, SYNPO, RASA3, SEMA3C, MAML2, ARHGDIB, ENG, EMILIN1, CCDC80, CRB2, SFN, CRIP2, BGN, CDH13, LUM, HAND2, THBS1, ADGRA2, LPL, LIX1, RND3, TNNT2, ISM1, PLAT, PMP22, TGM2, KCTD12, FRMD6, FIBCD1, ZAP70, ADAMTSL2, JUNB, LRRN4, COL6A3, DACT3, LOXL1, COL5A1, ELK3, KCNMA1, PDGFRB, SSC5D, GASK1B, OAF, ITPRID2, MECOM

Column: mmc2.xlsx-Table_S1-5-Unnamed_4
Genes (93): CARF, VWDE, CLIC6, LHFPL4, CEP68, ZC3H6, ZFR2, CACNA2D2, FUT1, FAM163B, TBC1D32, RAB29, NR6A1, STC2, PRRG3, RNF125, ZNF329, THBS4, SLC43A1, REL, TNNI3, KLK10, MEIOC, ST6GAL1, NLGN1, MMP16, CADPS2, HPN, SLC10A4, RAB3IL1, PIP5KL1, FILIP1, RAB39A, MAP4K1, NMU, PREX2, PADI3, ACBD4, HTR2C, CLDN19, ROBO3, MGARP, CUX2, ZP3, KCNT2, CHDH, LDHD, HRC, KCNJ4, TMEM8B, PLEKHG4, ZNF571, DNAJC28, ZFP69B, MAN1C1, PVALB, KIF17, SLCO1A2, DDX25, AKNA, TIGD7, MOXD1, PNMA2, APOBEC3D, TMEM218, ITGA2B, SYT12, SYN3, ZNF460, DOC2A, GATM, ATP1B2, CPNE9, BTBD8, HAP1, DNHD1, SLC9A5, MEIOB, SEMA6B, DDIT4, CBLC, GLS2, PAH, GNAL, ADM2, SYPL1, ACSM3, DDX60, PLA2G6, SAMD12, PLCG2, PRKAA2, CLTRN

Column: mmc2.xlsx-Table_S1-5-Unnamed_5
Genes (100): MMP15, CEMIP2, MOGS, HMGCR, IGDCC3, S100A11, SLC44A2, APLP2, SC5D, ANLN, RPN1, CDH1, APOE, CDH3, STOM, SLC5A6, ARL6IP5, LAPTM4A, ATP6AP2, SLC16A1, GPAA1, DSC2, ZNF750, DSP, CDC50A, CD9, LTBP1, CTSD, IGSF3, ATP2B4, TMEM123, ATP1A1, CMTM6, SEMA6A, GALNT1, PLD3, KTN1, ATP2B1, DHCR24, SLC2A1, NPC2, LMAN2, LPCAT1, LRRN1, F11R, DAG1, CTSL, TM7SF2, MBOAT7, SDC4, SLC38A1, BCAP31, ITM2B, LBR, APP, SPINT2, FBLN1, PTPRF, RHOU, SEC61A1, CLDN6, PRSS8, TRAM1, FUT8, RARRES2, ENTPD4, EPCAM, ATP1B1, GRN, STT3B, LAMC1, STT3A, GALNT6, CLDN7, CD164, RDH11, CD151, FREM2, MMP14, TMBIM6, LAMB1, AMOT, LAMA5, NECTIN2, TM9SF2, MSMO1, PERP, LY6E, IQGAP1, CANX, CGN, SPINT1, ATP6AP1, SLC38A2, LAMP1, LMBRD1, PRTG, CPVL, MANBA, CDON

Column: mmc2.xlsx-Table_S1-5-Unnamed_6
Genes (94): ATXN1, MTUS2, EFEMP1, ACADL, LAYN, TMC4, CASQ1, GPR87, ITGB6, SLC37A1, METTL24, JUN, BICDL2, ADRA1B, NPNT, PRRT4, CYP19A1, POPDC2, KANK4, FSTL4, MUC15, LRRC61, KCNJ2, TNFSF15, CRYZ, SLC15A1, RELN, LRRN4, PHOX2A, PRRG4, P2RY2, NECTIN4, C1orf210, THNSL2, CTHRC1, EYA2, MCOLN3, PAPPA2, SLC27A6, RUNX1, GJD2, ENPP6, SYTL1, TACSTD2, EPN3, CDH20, DCN, JOSD2, MET, NSG1, PSMD5, P2RY6, TRPV6, PRKCE, PKP3, TMPRSS13, MFAP5, PRSS16, CEBPA, DMRT1, NR2F2, ACP3, KCNMA1, PLSCR5, QPCT, TMEM154, ATP2C2, TFAP2B, VGLL1, SLC1A1, CYRIA, SLC22A5, STS, LGALS3, THRB, NTRK2, PPARG, EYA1, DLX3, GPR78, WNT4, GRAMD2A, SLC7A4, BIK, CCR7, ALPK2, SMYD1, PAK6, HOXB3, HPGD, COL3A1, WWC3, PRSS22, VTCN1

Column: mmc2.xlsx-Table_S1-5-Unnamed_7
Genes (97): POLR3G, ENHO, MACF1, GALK1, UGT8, CAMKV, GOT2, JPH3, FOXH1, GPR176, WNK2, KCNK5, BLVRA, B3GAT1, GINS3, GMDS, ZC3H4, SHF, PALD1, WSCD1, LCK, PLD5, DUSP16, TUBA4A, CHGA, RBM47, SLC38A5, ZSCAN10, ZDHHC22, LRAT, CACNA1H, SACK1F, LARGE2, FOXA3, PTPRZ1, ZIC2, FLT1, FAM124A, CARD11, SLC10A7, FHOD1, GFPT2, CIB2, MAPKAP1, GAL, NELL2, FBXL6, USP44, SAPCD2, ADD2, SAMHD1, NDUFB6, SMPDL3B, TUBB4A, NMRK2, VRTN, KIF5A, CRIPTO, PDZD4, TMEM141, GRID2, DDT, AK4, RAP1GAP2, HSD11B2, STMN3, GPR160, CLDN7, EPHA1, OLFM1, CNMD, MPP2, TMEM132B, UNC13A, KCNS3, MT1X, LAD1, ZDHHC6, CTU2, PIM2, CRMP1, TMEM63A, ZIC5, OSBPL10, PRDM14, MMP17, MAP7, SOX2, PIPOX, FOXO1, MYSM1, GDAP1, NANOG, FKBP4, POU5F1, KIF21B, GABRB3

Column: mmc2.xlsx-Table_S1-5-Unnamed_8
Genes (94): CRH, RAPGEF5, UGT2B11, LRRC32, DIO3, TMCC3, ADAMTS18, ACAN, ACP3, CLSTN2, PDGFRA, SH3BP5, SLC15A1, PPARG, KIF26B, BARX2, LMOD2, NPBWR1, GPRC5A, HOXB6, CCNI2, H3C10, RIPOR2, SHD, SBSPON, ANGPT1, GPRIN3, KCNJ13, TMEM37, VTCN1, TMTC1, NKX2-6, CDX2, KCNK12, COL6A6, RARB, WNT9B, NPFFR2, ERP27, ACE, MYCT1, CACNA1C, HTR1E, LRP1B, COL19A1, BMPER, SLC16A10, HTRA3, GREM2, TRIM55, MYLK3, SPARCL1, FREM1, HHIPL2, SYNM, CYSLTR2, KRT16, KCNS1, DOK6, KDR, TBX20, A2ML1, DLX6, CASQ2, DGKK, HOXC13, PLA2G2A, NKX2-3, HOXB5, ADAM28, RCSD1, CLIC5, RGS4, HOXB7, HAND2, CSF1R, RASGRP1, OLFML1, HAS2, P2RY6, SOX7, RGS5, C1orf105, PCDH19, C11orf96, ADCY2, DIO2, CCDC3, SOWAHA, MYOCD, GATA4, BTK, DLX5, PCDH10

Column: mmc2.xlsx-Table_S1-5-Unnamed_9
Genes (95): ACTA1, MANEAL, DCLK1, SERTAD4, GATA2, TMPRSS11E, MRGPRF, NOTUM, MYL7, SLC7A11, NPFFR2, RUBCNL, CAV2, ACTG2, GATA5, DTNA, PLXNC1, CAV1, KLRG2, GALNT13, HMSD, ATP12A, NKX1-2, SPTSSB, LRRN2, IQGAP2, NPPB, RASGEF1B, DLX1, GRHL3, FAT3, EMILIN2, NACC2, PTCHD1, CA12, CACNG4, SHISAL2B, SEMA3B, DUSP2, SHISA9, NTS, FAM43A, SERPINB9, RGS5, SGCG, TAGLN, DLC1, DIO3, ID4, SYTL5, PRSS35, RASSF9, KCNMB1, NTNG1, VIL1, POSTN, POU6F1, SEMA3D, HPGD, SH3GL3, DYSF, CD55, SGK1, SERPINE1, FLNC, EEF1A2, NIPA1, TMPRSS13, FOXI3, TMEM154, PLK2, SEMA3E, CLDN10, GAL, SYT6, UPK2, CDCP1, CRLF1, PRLR, NALF1, DMD, DLX6, COCH, HMX1, TFAP2C, AMER2, KCNK13, TTC29, FAM174B, EDN1, GPRIN3, MBOAT1, CLIC5, TFPI2, EPPK1

Column: mmc2.xlsx-Table_S1-5-Unnamed_10
Genes (96): PAPSS2, GLT8D2, HAPLN3, CACNA2D1, FZD2, CNTNAP1, PLXDC1, CEP85L, GNG12, ABHD11, HTR7, GRHL2, SLC1A1, B3GNT7, GSN, TBC1D9, USP18, CCL2, SLC6A15, WTIP, NQO1, MUC1, NPR1, CXCL11, IER3, AMIGO2, CSTF2, BACE2, MOXD1, ODC1, PREX1, APCDD1, PLEKHF1, FABP3, EFNB1, CD82, CPXM2, CCDC92, CARD11, PWWP3B, REG1A, VIL1, KLHL13, PROS1, KIT, TMEM88, SIPA1L2, ARHGEF6, MYL7, FUT9, DIO3, MYL11, PHC2, VAT1L, SHISAL1, ENHO, COL2A1, SLC9A7, MME, ZIC2, ARSJ, TTC12, ZCCHC18, AMOTL2, BST2, RARG, SMPDL3B, SPANXC, NKX1-2, RHOBTB3, NTS, JAKMIP2, PLAC9, EMX1, C16orf54, NKAIN2, OVOL2, RHOD, LPL, NBPF9, OAF, PYDC1, PIP5K1B, EPOP, PHOX2A, ASPNAT, DRC11, HMOX1, CHST4, PM20D2, MACROH2A2, FGFBP3, BCORL1, OLFML2B, PWWP2B, GAS1

Column: mmc2.xlsx-Table_S1-5-Unnamed_11
Genes (87): OTX1, SEMA6D, CATSPERZ, ZNF528, GPM6B, HELZ2, NQO2, SLC9A6, TMBIM4, PLEKHA7, MAP1LC3C, COL1A2, PCDHGC4, CAMSAP2, EDEM3, USP11, MRI1, PGAM4, HSPA1A, TOX, CYB5R1, DSTYK, CFHR3, RHOU, INAVA, CDK16, RNASEL, ADGRA2, ZNF680, RABIF, MT1M, ZBED6, DCAF5, MAF, DYRK3, XG, CHODL, ITPR3, ZFAND2A, LIAT1, AMACR, POLR2J2, OTOF, ZNF558, ATP11C, PCDHGB7, LTBP2, LZTS1, TXLNG, TNIK, PLXND1, DUSP8, NUAK2, BOC, ARHGDIG, DENND1B, ZNF132, ATP1A2, ASPM, XPR1, ERVV-1, NEK7, ZXDA, GSTT2, ZBTB41, ADRA1D, RGS6, LAMC1, DACT3, CD177, ZNG1A, TMCC2, CD99, PPP1R1B, FES, MTM1, DNAJB4, FAM20B, SLC10A4, FAM20A, MLH3, ATP2B4, GRB7, SWT1, KLHL14, PSEN2, MN1

Column: mmc2.xlsx-Table_S1-5-Unnamed_12
Genes (98): TTYH1, FAM181B, PRR7, GPR162, EPOP, LGI1, DPYSL4, C1QTNF4, FBLN7, SMOC1, UBE3D, LRRC4B, WNT1, DRD4, SULF1, ZFHX4, FABP7, CACNB3, CTNNA2, PPP1R1A, METRN, NOVA1, DPYSL5, GAL3ST1, TAGLN3, JPH4, SP5, REEP2, CD200, PFKFB4, APBA2, CACNG7, ST6GALNAC5, CAMK1, OTX2, EPHA4, LRRN3, TNNI3, BGN, BMERB1, LPAR1, ZDBF2, LEMD1, CRABP1, PGAM2, CDC42EP5, CBX8, H2BC5, RTN4RL1, TMEM88, TPBG, CD74, CNTNAP1, GAD1, SCD5, PAMR1, FJX1, ACBD7, BMP2, NGFR, MAPK10, MEIS3, EVA1B, SHISA2, MAB21L2, CNTFR, FEZ1, FHL1, MAP2, LRRC20, ZNF503, NECAB2, CCDC160, IRX1, PAX6, LOC728392, CXCR4, WNT10B, PPFIA4, DLK1, PAX3, LHX5, RPL39L, GDPD5, APLP1, EFNA2, ZEB2, FRZB, EPHA7, ARRDC4, PIANP, ATP1A2, MN1, GNG2, BTG2, GBX2, CLEC11A, RBM24

Column: mmc2.xlsx-Table_S1-5-Unnamed_13
Genes (91): PLA2G2A, SYT9, KRT7, SNTB1, RAB33A, TRPC4, HS3ST5, STMN2, PDK3, TSC22D3, WDPCP, XIAP, CACNG7, SLC25A14, HLA-DRB1, POTEF, RNF212, DDIT3, OLIG2, COL4A6, STC1, ENC1, FAM50B, LRCH2, LHX4, DPP6, PRTG, HLA-B, ELMO1, PPP1R3C, IFRD1, HAS2, SMIM3, SORCS3, RHOH, WASHC2A, SLC7A11, AMMECR1, ULK4, APLN, ATF5, ADA2, FAAH, GSTM1, METTL27, ACRV1, TCEAL1, ENTREP1, RAP2C, PELI1, SLC16A13, NIBAN1, MAP2, TMEM64, CDH11, SLITRK1, GNG4, TCEAL5, NAP1L3, LIN7A, RGS16, SORBS2, NPFFR2, LRRC4, SMIM10, SLC39A4, MOCOS, HS6ST2, MORC4, CACNA1B, KCNE5, BEX2, HLA-A, RASL12, NEDD4, CCDC160, ZNF280B, TRIB3, CDX4, AIFM1, CRIPTO3, KLHDC7A, CHODL, ZNF596, GTF2H2, RNF157, RBMX2, TMEM132D, FEZF1, NECAB2, DGKK

Column: mmc2.xlsx-Table_S1-5-Unnamed_14
Genes (93): FAM50B, DNAJA4, EHHADH, PYROXD2, FBLN2, CFLAR, ZNF229, MACROH2A2, KDM5D, ZNF726, BST2, H2AC6, H2BC5, TRIM4, REG1A, SOCS2, PCDH10, FDFT1, RPS4Y1, MDFI, ZFY, BGN, NGRN, NLGN4Y, KITLG, CYTL1, COL3A1, MX2, UTY, ANKRD1, TRIM61, TAC3, FABP7, PUS7L, EIF1AY, HAPLN1, COMT, HSPB2, IGFBP5, KRT18, CNMD, ECHDC3, LRRC69, FLRT2, TSPYL5, NSMCE1, VIM, PKDCC, GSTO2, CRYAB, CCBE1, TEK, BCHE, H1-2, EPHA4, DDX3Y, MSL3B, RAD51C, MALL, CRIP2, OPTC, AURKC, ZNF506, LRRC34, ENPP2, SLC1A3, IGFBP3, TCEAL5, SLITRK5, CTHRC1, RCN3, USP9Y, ZNF662, RLN2, CSRP1, CRYAA, ZNF829, CCDC125, PRKCA, TMSB4Y, QNG1, CCDC152, F10, MTLN, ZNF562, NLRP2, KRT8, STEAP1B, CST1, EMILIN1, CTCFL, ZNF568, NMI

Column: mmc2.xlsx-Table_S1-5-Unnamed_15
Genes (88): FOXJ1, ZIC3, MMP24, TTLL6, MEGF10, CADM2, STEAP2, FUT9, CACNA1A, FUT2, RET, LRIG1, UNC5A, ADCY5, ACER2, GRAMD1B, CTCFL, HES3, ABCA3, NRCAM, RYR1, ABCA1, ADRA2A, SLC13A3, YPEL4, C16orf54, CHGA, TTYH1, ADAMTS4, POU3F1, DAZL, COX6B2, TRIM22, CNTNAP3, OTX2, CAMKV, PAPLN, ECEL1, PITPNM3, PPP1R1B, CYP26A1, RHBDL3, TSPAN11, INKA2, GP1BA, NPTX2, ZNF483, METTL27, RASGRP2, ARFGEF3, OSCAR, SLITRK3, PLCL2, LGI4, TNFRSF11A, HTR1D, ACOXL, SOX21, PYGM, UNC13A, WSCD2, KIF5A, GDPD2, MUC1, PNCK, NAALADL1, ZIC2, ENPP5, LRAT, FILIP1, DUSP4, B3GALT5, NRIP3, PIK3CD, ASTN1, CXCL5, PDLIM3, SMOC2, MASP2, C6orf141, MYB, STC1, ANK1, ANKRD18A, MLXIPL, PLA2G7, TCEAL2, ZFP36L2

Column: mmc2.xlsx-Table_S1-5-Unnamed_16
Genes (90): HLA-DRB1, UTY, PCDHGB4, WASL, PCDHB16, VWDE, PDPN, PCDHGB5, PCDHB3, CDKN2A, CHCHD2, ZNF850, ALDH16A1, DYNC1I1, TNNT1, CITED2, RPS4Y1, C19orf81, USP9Y, CGAS, VGF, TIGD7, DDX25, FAM133B, ZNF726, TNNI3, GNPTAB, PCDHA10, TMEM64, ZNF248, GADD45G, CES1, ATF5, SRY, WDR17, DDX3Y, ZNF667, CNN1, ZNF229, PTGR2, POMZP3, GPHN, TBL1Y, WDR72, TMSB4Y, H1-0, NLGN4Y, ZNF736, ZNF75A, DDIT4, DPEP3, POU5F1, TSPYL5, ZNF454, RBM46, ZNF880, ID2, HPDL, ZFP28, CACNA2D2, ZNF471, FRAT2, ZNF680, MTLN, CAVIN1, PCDH8, GGT1, PLCL2, ZNF329, CDKN1C, PLPP3, ENO2, CEMIP2, NNAT, APOBEC3B, ZNF506, DLL1, POLR2J3, SP140L, RPS26, KDM5D, PTCH1, ZFY, PCDHB5, CAT, BCAM, ZNF439, STC1, ZFP42, IRX1

Column: mmc2.xlsx-Table_S1-5-Unnamed_17
Genes (90): POLA1, ZNF45, MMP16, LCMT2, MTG1, SFMBT1, PLA2G3, MSL3, NLGN4X, PRMT2IP, ALDH16A1, ZBTB24, TNIK, HAUS7, TOE1, ETV4, RNASEH2C, KLHL4, AMER1, ZFYVE26, NFATC2IP, ZNF101, COMMD9, PCDH1, ARHGEF19, THOC3, SETMAR, ST6GAL1, NR6A1, TTC9, ARMH3, WDR4, TUBB3, RPSA2, ESPL1, JRK, REC8, ZNF587B, HES6, ZNF134, RPL22L1, TP53I3, SH2B3, APOO, ZNF660, C1orf226, METTL8, SIK3, PAQR4, NCOA5, SPATC1L, ZNF551, RBBP7, BEX2, ZNF512B, DHRS4, URB2, PRPS1, GPRIN1, RAB39A, SPATA24, STAG1, AKNA, ANKRD13B, CCND3, SRCAP, SPRYD4, MRPL1, UTP20, HAS3, HERC2, PCYT1B, PRUNE2, TANGO6, GPRASP3, CCDC85B, CHRDL1, PIGW, UNC5D, MAP7D3, PRKAR1B, CPNE2, E2F8, UTP14A, ACSL4, NBEA, KLHL18, CNST, MOCS3, LRP3

Column: mmc2.xlsx-Table_S1-5-Unnamed_18
Genes (87): CARD11, CXorf38, PCDHGB4, NKAP, CEP85L, C1QL2, FAS, ANKRD33B, GLTP, C1orf210, SLC9A7, SH3KBP1, TTC9, SLC25A43, PDHA1, STEEP1, PGPEP1, PLAT, SMARCA2, SPATA18, UBE2A, PKP3, CCDC80, SLC39A4, RNASE1, KLHL4, ANG, GPR141, PHKA2, SPTSSB, NLGN4X, CCDC3, SLC25A5, NRP2, NEURL1, PRSS23, PDP1, CUL4B, SHFL, CTSF, CA8, MAN2C1, SRPX, GDPD5, GFRA1, BCLAF3, ACTA2, C1GALT1C1, ABCG2, DHRS2, VGF, PGRMC1, RNASE4, PTN, NME8, LCP1, MFAP3L, BBS9, HTR2C, DYNLT3, PUDP, RP2, NOS3, ALKAL1, HERC5, GARIN1B, KITLG, MAOA, SLFN12, SLC30A8, REEP6, ULBP3, PLXDC1, SULT1C4, TYW1B, CLTRN, ADM2, CACNG4, ADAMTS16, PNP, KLHL13, NRK, CA4, RNF113A, SIPA1L2, PHLDA1, MED14

Column: mmc2.xlsx-Table_S1-5-Unnamed_19
Genes (81): CCDC14, CCN2, MAPK8IP3, DMTF1, ARFGAP1, CCDC150, OGT, CCNL2, ATG16L2, RBM39, TMEM259, COL6A1, CLK1, CLK2, PARP6, AP1G2, LCAT, WDR27, MDM4, ACAP3, LUC7L3, THOC1, GOLGA8A, ZMIZ2, FNBP1, WSB1, THBS3, NFATC4, ZNF83, KAT2A, FN1, LAMA5, SRSF11, CSAD, LAMB2, RHBDF1, GOLGA8B, RBM5, LENG8, PRPF39, APBB3, ARGLU1, GIGYF1, SOX2, COL4A5, COL1A1, POU5F1, RSRP1, CCNL1, NKTR, NPIPB3, TCIRG1, PTPRZ1, RBM25, KLHL17, PNISR, MYSM1, PABPC1L, ACADVL, COL27A1, PGGHG, PNN, CDK5RAP3, ACIN1, BTAF1, AGAP6, FBN3, CYTH2, PCED1A, PILRB, CENPT, PAXBP1, SEC31B, HNRNPU, PLXNA3, RHOT2, VRTN, LTB4R, GSDMB, FKBP10, CEMP1

Column: mmc2.xlsx-Table_S1-5-Unnamed_20
Genes (97): RCOR2, ZNF579, ARMC9, TMEM134, GAMT, TMEM160, POLR2F, BTBD2, PPP1R9B, MACROD1, RNASEH2C, REC8, EFS, PDE9A, FBXO2, TCEA2, CDKN3, GOLGA8A, SIRT3, NME4, DPCD, DEXI, AAMDC, EFHD1, RRAS, HOMER3, PIM3, WFIKKN1, MRPS24, CRELD1, JUND, NINJ1, MZT2A, RTL8C, EVL, BBLN, FBXL14, INPP5E, UBALD2, DEAF1, CIB2, PCGF2, EFNB3, HDAC6, SATB1, HMGCL, FXYD6, MED30, PLCD1, KCTD13, CCDC28B, SBK1, WBP1, MPG, ZSWIM4, CNP, SPC24, CBX2, TEAD3, BLVRA, FIGNL2, SIX5, RALGDS, PDE6D, TIPE1, BIN1, ALKBH7, BCL7A, NUDT1, PNMA8A, ARRDC1, MAP3K11, PALM, GALK1, UBE2S, ARRDC3, HCFC1R1, B4GALT2, KMT5C, CASTOR1, MPI, ZNF358, NFATC4, RPS26, PGLS, UBTD1, DNPH1, TNK2, FAXDC2, HSD17B14, WDTC1, PEA15, TROAP, PAAF1, APBB1, DDAH2, JPH3

Column: mmc2.xlsx-Table_S1-5-Unnamed_21
Genes (98): GNA14, AP1M2, MT1E, SBF2, ACTG2, PABIR2, CLDN7, XIAP, PRKX, PDGFB, CYP27A1, MT1X, KRT18, AIFM1, ANOS1, PXN, RHBDF1, SLC25A14, HLA-B, ACTN3, ST14, GATM, TCEAL2, PRODH, AACS, PCBP3, RAB9A, KRT8, RBBP7, FDFT1, THNSL2, MORF4L2, AMOTL1, CDC50B, TMSB15B, PLS3, SMS, PLAU, ACTC1, IL13RA1, KIFC3, SMARCA1, OPTN, COBL, HLA-C, NMRK2, CCN2, BEX2, SYAP1, TCEAL3, LY6E, KIF1A, STAP2, GYG2, PLEKHG3, LDOC1, APOO, SLC7A3, ACTA1, ELMO1, MT1F, MT1G, CTBS, DCHS1, TMT1A, TCEAL9, SCNN1A, HSPA1B, ANXA3, RAB33A, ACSL4, RAP2C, CTPS2, MAFF, CHRDL1, IFITM3, PRKCH, ZNF248, TEX13B, TCEAL4, RPSA2, RTL8B, SOCS3, ACOT9, PYGL, MT1H, CLDN4, NMRK1, OCRL, FAAH, FAM221A, PRPS1, MYL9, LRCH2, RAB32, CACNA1B, PCBP2, AMMECR1

Column: mmc2.xlsx-Table_S1-5-Unnamed_22
Genes (95): RPS4X, FTL, RPS15A, ATP5ME, OAZ1, RCC2, EIF3L, EIF4H, CNBP, UBB, RPL27, TRMT112, CKS2, HSP90AB1, NACA, NUCLEOLIN, PARP1, AARS1, RPL10, SUMO2, UQCRH, SLC16A1, RPS14, TAF15, KPNA2, CCNG1, PGAM1, RPL12, FTH1, RPL4, RPS13, L1TD1, MFGE8, GDI2, PHC1, ATF4, CCNB1IP1, ERH, SFRP2, PSAT1, RPL36, TPI1, DPPA4, RPS23, ATP5PO, XRCC5, RPLP0, VCL, RPL30, EIF3H, PTTG1, NPM1, HNRNPH3, RPL32, TOMM20, H2AZ1, SINHCAF, HNRNPAB, RPL31, ASNS, PPP1CC, RPL18, TMSB4X, RPS6, RAN, BTF3, PFN1, MGST1, AASS, RPL26, THY1, MTHFD2, CKS1B, NASP, RPL24, RPL39, EEF1A1, EIF1, HMGB2, RPS24, RSL24D1, RPS19, HSPD1, RCN1, UCHL1, RPS18, RPL9, SET, RPL22, ATP5F1B, APOE, MORF4L1, PODXL, RPS11, NIPSNAP1

Column: mmc5.xlsx-Table_S4-2-Supplemental_Table_S4-2_Values_of_retinoic_acid_response_genes_in_PC1_and_PC2_of_NextGen_hiPSC_library_RNA-seq_data
Genes (248): ITGAV, SPARC, CSH1, KCNH2, CXCL8, BGLAP, PPP3CA, NR4A2, PTAFR, CYBB, FXYD3, RUNX3, IL2RA, NES, PLAAT4, SLA, FGF3, VDR, NR2F1, PCK1, KRT17, APOD, TAMALIN, GNRH1, CYP4F2, S100A7, CDX1, OPRD1, RBP4, STS, RXRG, FKBP1A, SLC2A2, SCD, VIP, IL1B, PIK3CG, BMP7, NGFR, SDC2, HOXC5, MUC4, ICAM1, NRIP1, SPN, APOC3, PPARG, IHH, RARA, RBP2, ITGA8, AFP, NR2C1, PPARA, ETS1, SERPINH1, ENPP2, STRA6, ARHGAP5, RBBP7, INS, RET, DPYSL3, DIO3, GJA1, CASP3, HSD17B2, CHGA, GAP43, SFTPA1, EFNB1, STAR, CRH, NRGN, RAI2, CRYAB, RARG, GATA6, CRABP2, OAS3, IGF1R, PTGDS, JUNB, MBP, NOS1, UCP1, ABCB1, FGF5, RTN1, GCK, MEOX1, SUPT4H1, CA2, MEIS1, KRT8, COL3A1, IRF1, PTEN, OPRM1, PPP3CB, GFRA1, JUN, CFH, KRT19, FGF1, GDF5, PLAU, STAT1, TGFBR2, SLC5A5, CTSD, GRIN1, STRA8, DIO1, HOXA5, GH1, SLC27A1, AKR1C3, ADAMTS5, ACADM, FOXA1, SLC10A1, TH, KPNA2, ITGB2, OXT, THBD, RARRES2, FBP2, IL1A, FOLR1, PLAT, GPX2, CD38, HSD17B1, OLR1, SLC9A1, VCAM1, IL2RB, GBX2, FCER2, CAMKK1, BIRC3, LAPTM5, MAPK1, GRN, CD164, SFTPB, LDHB, CHAT, ICAM3, PTHLH, RARB, LTF, HOXB4, APOA1, CP, APP, COL4A1, SOX9, B3GNT5, CNTN1, BST1, PDGFRB, EGR1, SREBF1, FBP1, ASMT, CHGB, CDH6, SERPINC1, MCL1, THRSP, CR1, HOXD4, SAG, ITGB3, AKAP12, CEBPE, RHO, KRT13, DRD2, TGM2, AMBP, RARRES1, CASP1, HCK, RTN3, H1-0, CTSB, TGFBR1, PCP2, HOXA4, ITGAL, ABL1, NTRK3, PITX2, HSD11B2, CLTA, MUC5B, CAMK2D, NR2C2, CCNE1, HOXA1, SLC18A3, FGF9, CDKN2B, CSF1R, EPO, CTSK, MDK, SOD2, GATA4, ADAMTS4, FYN, NR2F2, CNTFR, TGFB2, NCF2, PDGFRA, TFAP2A, FOXA2, CALB1, SPP1, RXRA, MT3, NR4A3, APOA2, LYN, GRP, NDRG1, NTRK2, CAMK2A, MMP11, LHX1, TIMP1, SP100, RBP1, FOSL1, DBX2, NCF1, ATP1A3, SERPINB2, ADRB1, KRT18, ABCC2, KRT7, NME1

Column: mmc5.xlsx-Table_S4-2-Unnamed_1
Genes (245): UCP1, PTEN, HOXB4, IL2RA, HOXA4, FXYD3, FCER2, STRA6, SLA, FGF9, CAMK2A, PITX2, TIMP1, KRT17, TGFB2, PTGDS, SFTPA1, SPP1, HOXA5, NRGN, FGF3, CP, PCK1, ABCC2, CD38, CD164, H1-0, NCF2, IL2RB, GAP43, ACADM, APOA1, GRIN1, RET, IL1A, ICAM1, NCF1, MCL1, RTN1, PDGFRB, ASMT, PCP2, HOXD4, DIO1, CASP1, CDX1, BIRC3, CNTFR, ITGB3, GNRH1, GJA1, APOD, CTSK, PPARG, IL1B, GDF5, FBP2, NR2F1, ADAMTS4, HOXC5, PPP3CA, ENPP2, FOLR1, STRA8, MUC4, SPARC, RBP1, TGM2, COL4A1, KRT19, FOSL1, RBBP7, GATA4, MDK, FGF5, PIK3CG, VIP, NR2C1, AKR1C3, SLC2A2, CYP4F2, RARRES2, THRSP, NRIP1, FKBP1A, AKAP12, RARRES1, GCK, HSD17B2, FOXA2, VDR, SFTPB, B3GNT5, MMP11, SOX9, GRN, ETS1, NES, SP100, AMBP, DPYSL3, CYBB, CALB1, NDRG1, GRP, LYN, NTRK2, ABCB1, ADRB1, OPRD1, RBP2, ABL1, SLC27A1, ITGB2, SERPINC1, ITGA8, CDKN2B, NR2C2, RHO, PLAAT4, LTF, THBD, KPNA2, NGFR, INS, GH1, SAG, GFRA1, MAPK1, APOC3, RAI2, HOXA1, OLR1, CEBPE, HCK, IHH, IRF1, CLTA, KRT18, LDHB, ARHGAP5, AFP, RTN3, KRT7, SERPINH1, HSD17B1, NR2F2, MEOX1, CRYAB, CRH, CTSD, PLAU, CNTN1, OPRM1, CAMK2D, DIO3, PTHLH, SERPINB2, ITGAV, KRT13, PPP3CB, APOA2, TGFBR1, RXRA, SPN, MT3, NTRK3, RARA, ICAM3, MUC5B, CDH6, BMP7, CA2, GATA6, PLAT, SCD, BGLAP, COL3A1, LAPTM5, SDC2, FOXA1, CHGB, CSF1R, ADAMTS5, FGF1, ATP1A3, CR1, RXRG, MEIS1, HSD11B2, RUNX3, BST1, VCAM1, EPO, TGFBR2, CASP3, NME1, RARB, DBX2, FBP1, PPARA, TH, EGR1, IGF1R, CHGA, STS, PTAFR, FYN, NR4A2, CTSB, NOS1, TAMALIN, KRT8, JUNB, PDGFRA, OXT, JUN, STAR, CAMKK1, GPX2, SLC9A1, KCNH2, CRABP2, SLC18A3, STAT1, S100A7, NR4A3, CHAT, CCNE1, OAS3, CSH1, SLC10A1, RBP4, SUPT4H1, EFNB1, TFAP2A, APP, MBP, RARG, GBX2, DRD2, CFH, ITGAL, SLC5A5, SREBF1
